Source: Rummagene, which extracts columns of genes from supplementary tables. Genes are given as human symbols even where the study used another organism, and not in the table's order.

Genes (8): MYH1, MYH10, MYH2, MYH3, MYH4, MYH7, MYH8, MYH9
Column: jgp_202413604_tables1.xlsx-Sheet1-Unnamed_0

Paper: PMC11461142
